Source: Rummagene, which extracts columns of genes from supplementary tables. Genes are given as human symbols even where the study used another organism, and not in the table's order.

Genes (10): KLK1, KLK13, KLK14, KLK2, KLK3, KLK4, KLK5, KLK6, KLK7, KLK8
Column: PROC-2026-7871208.nxml-Table_1-Protease

Paper: PMC12791160
